Paper: PMC9907961
Gene lists read by software from the paper's tables and supplementary files (Rummagene). Names were converted to human gene symbols, whatever the organism studied; row order is not kept.

Column: medi-102-e32877.nxml--Gene_symbol
Caption: gene symbols, full names, and functions of these hub genes are shown in Table **3**  Functional roles of 26 hub genes with degree ≥10CDK1PCNACCNB1MAD2L1MCM7MCM3MCM4AURKBBUB1CCNB2NDC80KIF18AFEN1UBCTOP2APRIM1UBE2TCDK2PLK1CENPN
Genes (20): CENPN UBC MCM7 PLK1 FEN1 CCNB1 KIF18A AURKB TOP2A MCM3 CCNB2 PCNA NDC80 BUB1 CDK1 CDK2 MAD2L1 PRIM1 UBE2T MCM4
